Source: Rummagene, which extracts columns of genes from supplementary tables. Genes are given as human symbols even where the study used another organism, and not in the table's order.

Genes (20): BST2 DSC3 RHOB HLA-C TACSTD2 SLC16A1 DUSP1 MICA HSPB1 LY6E IL20RB FSTL3 APOE ERO1A ADM BIRC3 NPM1 HSPA1A DDIT4 RSAD2
Column: 41419_2024_6759_MOESM1_ESM.pdf-0-Gene

Genes (20): KIR3DL3 TPM1 FLNC IFI27 RRAD CXCL9 COL1A1 KRT19 MEF2C IFI6 COL3A1 COL6A3 SFRP2 A2M CD24 THBS4 COL1A2 OAS1 ISG15 SAMD9
Column: 41419_2024_6759_MOESM1_ESM.pdf-0-Gene_1

Paper: PMC11137138
